Paper: PMC12514524
Source: Rummagene, which extracts columns of genes from supplementary tables. Genes are given as human symbols even where the study used another organism, and not in the table's order.

Column: mmc3.xlsx-Sheet1-Name
Genes (52): ASF1B AURKA BORA BUB1B CCNB1 CCNB2 CCNE1 CDCA5 CDCA8 CDK1 CDT1 CENPF CENPM CKS1B DBF4 DONSON ECT2 EME1 ESPL1 FANCI FEN1 GINS2 HMGA1 KIF2C KNTC1 KPNA2 MAD2L1 MCM2 MCM4 MELK MKI67 NCAPG2 NUSAP1 POLE2 PRC1 PTTG1 RFC4 RMI2 RNASEH2A RRM2 SACK1D SPAG5 TIMELESS TK1 TOP2A TPX2 TRIP13 TYMS UBE2C UBE2T UHRF1 ZWINT
